Paper: PMC5745765
Gene lists read by software from the paper's tables and supplementary files (Rummagene). Names were converted to human gene symbols, whatever the organism studied; row order is not kept.

Column: 12967_2017_1368_MOESM1_ESM.docx-1-Surfacemarker_anti_human
Genes (16): ITGAE CD8A CD38 IL7R CD163 CD19 SELL CCR2 CD27 CD4 CRLF2 FCGR1A NCAM1 CD44 CD14 KLRD1
